Source: Rummagene, which extracts columns of genes from supplementary tables. Genes are given as human symbols even where the study used another organism, and not in the table's order.

Genes (20): P2RY14, NLGN1, PKD1L2, PCSK5, ADAMTS16, CCBE1, VWC2, OLFM1, ROBO3, PENK, OVGP1, NRXN1, EPHA5, MMP26, ECM1, CACNA1G, PGBD5, KIAA1210, OGN, MMP16
Column: Table2.XLSX-Sheet1-Table_3_Top_20_downregulated_genes; fgene-12-680331.nxml--Gene_id
Caption: Click here for additional data file

Genes (20): CXCL5, CHL1, SPP1, LTF, COL8A1, TFAP2A, IGLL5, CFB, JCHAIN, KRT6A, CXCL9, CAPN13, DES, DKK4, HLA-DRB5, S100A9, TMC5, GRIA2, MYH11, HS3ST3A1
Column: Table1.XLSX-Sheet1-Table_2_Top_20_upregulated_genes
Caption: Click here for additional data file

Genes (1147): ARHGAP45, HLA-DQA1, FCGR3B, SLC38A5, MUC1, SGPP1, EFEMP2, HOXA11, TBX3, GALNT17, WNT5A, CCBE1, COL9A1, SLC4A11, NLGN1, CXCL14, LMO7, NPR2, TRIM10, GALNT14, ADAMTS1, VNN2, GPER1, CEACAM3, SMTNL2, PLAAT4, PFKP, CILP, DNAH5, FOXA1, CD55, NES, DSEL, LAD1, CD163, CDH10, LSAMP, COL16A1, NKAIN3, DUSP2, S100A4, SRPX, ATP10B, TMPRSS4, ITGA11, SAGE1, LRRN2, HSPB8, IFI44, CXCL12, OAF, ADAMTS20, GREM2, JAK3, TMEM132D, IGF1, C4BPA, SERTM2, BTLA, DOC2B, KANK4, PPP1R14C, ZFPM2, NPTXR, CHD5, TBX2, PRELP, ASMTL, DRGX, HAPLN3, CPT1B, CYBB, SLC15A3, OLFML3, SDC2, RHEX, PMEPA1, DSC3, FRZB, PRSS2, GYPE, PNMA2, TJP3, FKBP7, GREM1, ZBTB38, PGBD5, CLCA2, TMEM35A, DDIT4L, CCL21, ALPG, SLAMF7, PADI3, ARHGAP28, HS3ST3B1, ALPK2, PKP1, SLITRK6, TSHZ3, OBP2B, SYTL2, B4GALNT4, LAX1, DENND2A, ECI1, SLC47A1, SLC16A10, OVGP1, PRSS12, ARMC3, DTX1, ETV7, LYZ, CHRM2, ZNF831, MEIS2, ACKR2, ADM, BMP1, PTCH2, NOS1, SGCD, CXCL11, MUCL1, CBLN4, ADRA2C, MTUS2, ATP2C2, ZNF385B, KIF5A, TMEM132C, DDIT4, CD82, KLK2, STARD4, TFAP2B, SULF2, HLA-DPA1, CDCA7, CIITA, ID4, KRT7, PHLDB2, TMSB15A, KRT4, KRT6C, HERC6, PRDM6, GP2, FAM20A, PLA2G2D, VSIR, VWA2, ABCG2, SOD2, ABCA9, SCTR, TPSAB1, KLHL14, BAIAP2L1, TNFRSF17, NCCRP1, SLC11A1, TRIB2, LCP2, STAT1, F13A1, FCRL1, ADGRE2, NRP2, LCP1, GDF5, PRR15, TSPAN8, NECTIN4, GXYLT2, PPL, ENO2, WFDC1, TFAP2A, IGFBPL1, FMO2, STUM, IGSF9, TMPRSS13, ADGRB3, XG, EHD2, SFN, MXRA7, DSG3, GBP1, TNXB, CXCR2, CRABP2, HKDC1, PTGIS, APOL6, LRP2, GABRA3, PIP5K1B, ZNF704, HEY2, KIAA1210, GLI2, STEAP4, PIGR, CCR7, SERPINB1, H4C6, MAFB, CLEC4E, ABCG1, IGFBP3, ARMCX4, PLEKHA6, HLA-B, GABRQ, LMAN1L, CFH, DAB1, MST1R, SOX9, KCTD15, POTEM, ATP6V1B1, CAPN13, CPA3, VAV3, DAPK1, LOX, AQP5, ADAMTSL4, MCOLN3, TBX20, ARFGEF3, LMO3, BGN, CSF3R, GPR158, ALDH1A2, COXFA4L3, CEACAM7, KCNIP4, PDZK1IP1, SLC4A4, CES3, PLEKHH2, MRAP2, GPNMB, MYH7B, JPH2, TNFSF13B, LTBP4, TMEM101, RORB, TTC9, SPP1, PDK1, PLCXD3, HLA-DOA, P3H2, TPBG, SPRR3, MYO7A, SIPA1L2, PAMR1, CXCL10, CPXM2, IL21R, TBC1D8, RUNX1, ST8SIA2, SPATC1, MAGEL2, SLAMF8, ALPK3, HCN1, HLA-DMA, GEM, CLCA1, STON2, MX1, SAA1, CXCR4, PKD1L2, SIM2, RBP7, SLC5A3, PRICKLE1, PLXNC1, XYLT1, CLDN1, FAM107A, LRRC4C, KRT17, RASSF6, LOXL4, CPM, ALG1L2, DKK4, WDR86, FBN3, KCNMB1, B3GNT3, JUN, FPR1, COL10A1, UBD, PRSS35, PSMB9, SHISA6, CORO2B, SERPINE2, LHCGR, COL11A1, ASTL, ERO1A, AQP1, CD248, CD38, GPC1, EVPL, GRHL1, SYT14, PLXNA2, EPDR1, PAPSS1, MN1, WNT2, RNF43, MRC2, SERPINE1, LAMC3, CLU, CRACR2B, SLC7A5, CDH4, ITGB6, S100A2, PRSS1, KLK3, LLGL2, RNF144B, FGB, SLC1A3, ALDH1A3, BST2, ARHGEF38, PCBP3, ISLR, MSR1, EGLN3, C1orf116, SLC22A5, PLXNB3, SERPINH1, ENTREP1, FOLR1, APOB, PCDH10, TYMP, APOL1, CLEC11A, APOL3, PCOLCE, DPYSL4, ID2, ASS1, CGNL1, COL7A1, CX3CL1, SDK2, MS4A1, ZNF486, P4HA2, PDLIM3, OLFM2, BCL2L11, SLAMF6, SDK1, FAM149A, PDE3A, THBS2, LRRC3B, FOXL2NB, NLRP2, GPR141, SYT16, GFRA3, SLC6A14, NAV3, GYPC, TRPM8, ETNPPL, TRO, S1PR3, MAF, GJA4, FAT2, TSPYL5, TIGIT, BLNK, BCL6, ABCA12, PPP1R1B, FBXO32, C4B, BPIFB2, IKBKE, ZBTB46, SLC46A2, IL17RE, HPSE2, MAGI2, TTC6, IDO1, HAP1, HLA-DRB1, WDFY4, AHNAK2, RIMS1, SLC25A1, ABCA1, INHBA, NKX6-1, PROK2, CFB, PTAFR, ANGPTL2, SLC16A3, PLEKHS1, SHC2, JAZF1, OAS2, ZDHHC22, ADAM33, SERPING1, HBB, DEPP1, ERN2, DPP10, GBP5, CXCL1, SLC38A1, LGALS1, POTEE, C4A, FYB1, DMBT1, TMEM63C, TRIM15, KIRREL2, TP63, ID3, LOXL2, TMPRSS3, SLC1A4, MISP, CD99, CEL, CFHR5, HPGD, STK26, ITPRID1, SELL, CXCL17, IL2RG, COL6A6, SLC16A1, IHH, NHERF1, BEST3, COL5A1, GLYATL2, SH3PXD2A, AHR, FOXL2, PTGER2, TTC39B, GFRA2, TENT5B, SLC18A2, GK, C2CD4A, GADD45B, SLC25A6, ZNF99, LRFN5, SORBS1, SCARF2, GNLY, SNAI2, NCF2, RHCG, KIF1A, ALOX5, GDF7, ROBO3, GCLC, SGCA, GJD2, LY6D, TRPC4, CHRDL2, LEFTY1, ARHGEF26, CXCL5, SLC37A1, CD84, FGFBP1, ZNF516, TUB, CHI3L1, PROM1, HS3ST3A1, LRRIQ1, TCN1, MMP26, IL1R2, TSC22D3, SLC2A11, ST6GAL1, SAMD9L, PGAP4, PRSS23, TRIL, AQP9, FJX1, TRMT9B, FCGR3A, KCNK6, EDN3, EPHA5, TNS4, HAND2, FKBP5, SMAD9, MFAP5, TGFA, SEMA3E, ADAMDEC1, CRMP1, TRIM29, A2ML1, FCAR, ABCC3, ADCY8, KLK10, FGL1, RIMS4, H1-1, RASSF9, PRUNE2, SFRP1, FOSB, SLC7A2, SLC6A20, IL1RN, FBN1, PRICKLE2, ADAM8, CPA6, MYO3A, ARHGEF25, AFF3, ERBB4, LSP1, HLA-DQB1, PENK, CPXM1, HAVCR2, ACE, BAIAP3, MYH11, GREB1, FCRL5, CGN, PTK6, ZNF727, RAMP1, PAX6, KATNAL1, IRAK3, NECTIN3, CHSY3, CECR2, FLRT1, MESP1, SERPINA5, PHYHIPL, ATP2A3, FGL2, LINGO1, ALPP, NEGR1, PLOD2, HIC1, TMC5, HDAC9, CXCL9, TMEM176B, SPOCK1, EFS, KRT23, CTSS, KYNU, LRP3, CDH26, CNN1, IGDCC3, PREX2, KRT5, CAPN6, ARL4C, ADGRF1, EXOC3L4, CXCL13, C2CD4C, FGF10, MICAL2, IL4I1, SLIT2, ID1, ANKRD34B, MLPH, TDRD12, FUT2, IRS4, PPP1R12B, GATA2, NME8, PXDN, KIRREL1, BCAT1, VDR, PARM1, VWC2, PTH1R, PHF21B, ATP1A2, NPAP1, SIGLEC10, CASP1, TCEAL7, MPP7, FOXG1, TPH1, CHRDL1, IFI30, SEMA3B, PTPN22, FPR2, ZNF626, CBLN1, POTEH, LRIG1, PRND, ABTB3, ACTG2, SRRM4, AQP3, OSR2, NID1, KCNC2, EBF4, PIK3AP1, ADAMTS7, ALOX15, LEFTY2, VASH1, SLC28A3, SUSD6, SPAG6, IFIT3, CYP24A1, EMB, HOXD1, EPHB1, IER2, THBS1, PCSK5, NRXN1, EFNA1, CPQ, CLEC7A, EGR1, S100A6, CCSER1, NR2F2, MZB1, DAPP1, MUC4, VAX2, FHIP1A, ADGRV1, TBX18, HTR1E, EMILIN3, ADAMTS19, SRGN, PAPLN, SORT1, TMEM26, CACNA1B, GFOD1, TGFBI, TMEM47, PDP1, S100A9, TMEM132B, FUT3, B3GNT7, THY1, POTEG, CALML3, IGSF10, NUDT10, SEMA4B, EMILIN1, TMEM200A, COL14A1, ALDH1A1, HCAR2, PAX9, TUBB2B, PADI2, SLC44A4, MGLL, DSC2, WT1, TNFAIP8, TWIST2, PPP2R2C, PEG3, RP1, WNT4, SAA2, CAMK1D, CP, FCRL2, DOCK2, SLC51B, MRGPRF, EPHB6, FCGR2A, SIDT1, GRIA2, FRMPD4, XDH, CDH11, ZIC1, HGF, ST6GAL2, GAD1, SOX6, LAMP3, ELFN1, FZD8, ATP6V1C2, THEMIS2, TMEM40, DEFB4A, MUC6, ZBTB16, ADAMTS9, CXCL8, AJAP1, SMPX, ZNF436, RNF157, CHGA, GJB2, DPYSL2, HLA-DPB1, IGLL5, MSX2, NKD1, MYOT, ITIH5, ADAMTS12, SAMD5, UST, AMFR, DPY19L1, KRT16, RAB6C, SCN7A, CYTIP, RASSF5, ELOVL4, TLE4, CLMP, SFRP2, KCNH5, MFSD2A, RASSF2, UGT2B17, KCP, SYCE1, RNF183, PIM2, HOXB13, FGF12, GRIN3A, ELMO1, LCN2, PCSK9, NDRG1, HLA-DMB, DPP6, CFAP54, PI3, COL8A2, PKHD1, FKBP10, KMO, NTRK2, SV2C, IGFN1, CD34, PDGFD, DIO2, ASPN, EPPK1, PTPRC, BCL2A1, ANKRD18B, ECM1, DMD, NPC1L1, MMP11, EPHA4, NLRC5, HAPLN4, FIBIN, MMP9, DPP4, NREP, KCNJ10, ADAMTS16, USP43, WDR49, CD53, MAPK15, SH2D4A, GALNT16, ICAM1, KIAA1217, CEACAM6, SPRN, PCDH8, ZC3H12A, CACNA1D, CXCL6, RAB11FIP4, TACC2, CHSY1, PSTPIP2, NALF1, SMO, VCAM1, POTEF, SGMS1, MME, CXCL3, SCARA5, PLSCR1, RUNX1T1, IKZF1, PRAME, ANKRD29, LILRB3, TMEM158, GLI1, NEURL3, SLITRK4, PLN, CST1, TUBB4A, TLR2, HEYL, COL17A1, VTCN1, EMID1, C1QL4, SACK1A, CCL20, GPC4, MLLT11, HLA-DRA, CHL1, ATP8B3, NKD2, CAPN8, SCUBE2, IFI6, IGF2BP1, PABPC4L, TMEM59L, GAS6, FOXJ1, KCNH3, GBP4, ITGB4, CPNE7, SPON2, TNFSF15, PPP1R14A, CACNA1G, PLEKHB1, S100A10, AOC1, EMILIN2, FRRS1L, SGMS2, CHST2, KRT18, JCHAIN, LAPTM5, COL27A1, EDNRA, CXCL2, CA12, OGN, KCNMA1, ASIC2, DNM1, TAP1, TIMP3, GRIN2D, GPR22, ANKRD22, WARS1, KRT14, FSCN1, CDH3, PLEK, MMP12, ADCY9, CYP3A5, ZYG11A, ITGB2, BCAS1, NOTUM, DCHS1, BIRC3, VIL1, SERPINB5, OPN3, TFEC, STEAP2, C17orf58, HBA1, LHFPL6, SGPP2, NFASC, RGS7BP, SELENBP1, TAFA5, FPR3, CRYBG1, NIBAN1, NEFM, TMEM196, CXCR1, KRT13, BPIFB1, RHOH, NCMAP, IGFBP4, CELF3, C12orf75, ZBTB7C, SYT1, SCEL, FOXC1, GASK1B, ZNF185, ARHGAP20, DNAH11, HOXA9, LRRK2, HCAR3, ZNF506, TYRO3, SAMSN1, P3H1, CDC20B, ADAM12, HLA-F, FLRT2, MTCL1, KRT24, CEACAM5, TRPC6, FAM169A, FGFR2, ANKRD13B, DNAH3, CACNA1S, PTPRN2, ADGRA2, PAX8, VGLL3, JSRP1, HBG2, CDH6, ATP8A2, SLA, GSDMC, CFTR, NUDT11, GLIPR1, CD226, CPZ, FAM110C, SGIP1, NRXN2, OLFM1, CD74, RYR3, MYOCD, ADGRD1, HAS3, DNAH7, COL8A1, PTPRT, PTCH1, MOGAT2, ELF5, IL1RAP, MSLN, BMAL2, AEBP1, KLF5, HABP2, UPK1B, ARHGEF15, GUSB, HCLS1, LRIG3, CTSV, LRP4, CTLA4, GBP2, LAMB3, VSTM4, KCNJ15, USH1C, ADAMTSL3, MNX1, PGRMC1, KRT6A, TNFAIP2, DUSP10, GRM7, LIPH, NNMT, TMEM184A, SDC1, CPLX3, MAGEH1, RGS1, ZMAT4, HOXA10, NDNF, NMT2, PCDH18, HSH2D, NRG2, NSG1, LGR5, TMEM119, DES, NCKAP1L, STMN3, SCGB1D4, CKB, RASAL1, CDKN2C, NAP1L3, OAS3, GDF15, IL7R, PTPRD, AIM2, DAB2, P3H3, HBA2, ADGRL3, SPON1, GRHL3, LMOD1, CA8, DOCK8, NYAP2, HLA-DRB5, DPYSL3, TENM3, TMEM120B, RAP1GAP, ITK, C1QTNF7, SMCO3, HSPA2, PALM, SLC30A4, ANXA9, RARRES1, SULF1, S100A8, IFI44L, SPRR2A, COL21A1, TAGLN, LTF, COL23A1, RASL11B, APCDD1, CLEC5A, TPRG1, TUBA4A, RAB3IP, MMP16, ADRA2B, LRRC4B, DOK7, KIF26A, SFRP4, ROBO2, CCND2, FAT3, NDN, P2RY14, RIMKLA, C3, GLA, SEZ6L2, CYP4X1, SQOR, POU2AF1, PLA2G7, CYP2B6, SPOCK2, CDCP1
Column: Table5.XLSX-Case-vs-Control-diff-pval-0_05--gene_id
Caption: Click here for additional data file

Genes (9): GDF7, WNT5A, ID1, ERBB4, WNT4, IGF1, GDF5, INHBA, SMAD9
Column: Table3.XLSX-Sheet1-Table_4_qRT-PCR_primer_sequences; fgene-12-680331.nxml--Gene_symbol
Caption: Click here for additional data file

Paper: PMC8678463
